Gene lists read by software from the paper's tables and supplementary files (Rummagene). Names were converted to human gene symbols, whatever the organism studied; row order is not kept.

Genes (15): TIMP1 SERPINA1 APOA4 DSP PPBP LGALS1 FLT1 LGALS3BP ANPEP CFD KDR CCN3 CAT ERAP1 COL1A1
Column: 41598_2024_Article_76258.nxml-Table_1-Gene

Genes (540): LMAN2 PPIC SPARC PRDX1 ECM1 CFD LUM TNXB RNASET2 CLU VSTM2A IL6ST BTD SERPINF2 CNGB3 TF CRYGC LRP2 COL9A1 ZNF511-PRAP1 SERPINA5 SPTBN1 LCN2 APOH LDHB ADAM22 PRDX2 DEFA1 APOA2 SERPINA7 APLP2 NRXN3 PIP CLUL1 FCGR3A NAGA SPINK1 HSPA5 CREG1 SEMA4B CRYGD IDS F10 SCG5 PEPD CDH4 NPC2 CHGA HP COL1A1 TGFBI ITIH2 RTN4RL2 CRYBA1 MYDGF GRN CPE CTSF CANT1 COLEC12 CRISP3 FGFBP2 S100A8 PLBD2 SDF4 KLK11 CRTAC1 OMG ASAH1 SOD3 CHIT1 ANGPTL7 SERPINI1 HTRA1 CFHR1 IGFBP2 TTN COL18A1 PVR MEGF6 APOD GPNMB PON1 RNASE4 FABP5 S100A7 SEMA3A AGT VWF DEFB1 SCG2 EFEMP2 HSPG2 SCG3 CTSL A1BG CST3 ANPEP LRP1B HGFAC SPOCK2 B2M IGFBP5 GTF2IRD2 PLXDC2 MEGF8 JCHAIN CRYBB2 ENO1 RPS27A SUSD5 CRYAA MAN1C1 VCAM1 PTPRZ1 SEMA3C SERPINC1 CST6 SLC3A2 CD14 TTR CLSTN1 OMD DCD TNC CLEC3B OAF LTBP2 IGF2 HPR C8B SAE1 CPB2 PRG4 LCP1 HEXA DSG2 MEGF10 C1QA AFM NUCB1 GALNT10 CP APCS SLIT1 FGB AMBP SLC4A9 HBB CA3 C2 GLG1 CHI3L1 FBN1 TGFB2 PLXND1 GDF11 SELENOP YWHAZ IGFBP4 CACNA1G SPEN CCN3 CIC PEBP4 SEMA6D FLG CTSZ CALM2 FMOD NGFR KNG1 CRP VASN NFASC APOM FSTL5 RNASE1 NCAN CD55 NID2 JAM3 ITIH1 ALDH3A1 HRG CTBS IGFBP3 GAS6 KPLCE ZNF648 CDH2 SERPINF1 TIMP1 CLEC19A ZFHX3 DPP7 SFRP4 APP PIGR ZZEF1 FBN3 NOTCH2 C7 SFRP2 CLSTN2 ITM2B LGALS3BP FLT1 APOB PLOD1 GGH SCRG1 APLP1 CSF1R ABI3BP MCAM LYZ PLTP ITIH5 ERAP1 FTL C4A COL5A1 TIMP3 SELL CCN2 HEG1 F12 CDON APOL1 ALDOA B4GAT1 RARRES1 CTSH SPP1 HPX FBLN1 DAG1 GAA ACTG1 BGN PGLYRP2 CSTB CD163 SVEP1 IGLL5 NTM BLVRB ATP6AP1 BOD1L1 DSC3 NPVF THY1 MYOC CDH5 PI16 PCSK5 ENO2 PLG TMSB4X CNDP1 WFDC2 APOC1 IGLL1 CADM2 MDK SLC1A6 GUCA2A MROH2B FBLN5 HEXB TXN SORCS2 TPI1 SULF2 OLFM2 GOLIM4 IGFALS NAGLU HRNR OPTC LRIT1 S100A4 SPOCK1 PRNP SLURP1 SMPDL3A GTF2E1 CALR RTBDN APOA4 PSAP WIF1 CDH1 GC SCGB1A1 SERPINA10 GSN DDR1 FUCA1 BPGM F9 C6 TIMP2 C9 LCN1 SELENBP1 TWSG1 CAT CFP SIAE ARHGEF5 EMID1 SORCS1 CA14 F2 RS1 SERPINA3 SEMA7A CA1 ANG CD44 FUCA2 C1RL GPR37 DSG1 ENPP2 NEO1 CPAMD8 COMP LYPD3 FCGBP IGFBP7 LRP1 CADM4 ENDOD1 LTF GALNT2 MMP2 AGRN LTBP1 PLA2G15 XYLT1 CNTN1 ALMS1 CPQ FAM3C ORM2 LRP8 CTSD MSN GPX3 PEBP1 LOC102723407 JUP F5 APOC3 COL1A2 SHISA5 SFRP1 TGOLN2 COL4A1 OLFM1 PPBP CPXM2 QSOX1 PPIA SERPIND1 APOA1 DKK3 AGA KDR ARSB ITGBL1 TNR CHL1 C1QB ATRN NTNG1 APOE FRZB SPARCL1 PAPLN CD59 PTGDS PRKCSH ADAM9 PRSS2 NELL2 CFI ICAM2 DSC2 TFF1 PTN DSC1 IMPG1 CPN2 LGALS1 VGF ANXA2 FBN2 EFNA1 C1S LENG8 CA2 C1R STC2 LEAP2 RNF216 CALML5 CLSTN3 HBA1 AHSG SERPINA6 SIRPA BCHE RBP4 TPP1 EFEMP1 SAA4 CHRDL1 CNTFR PGAM1 GM2A CFB NRP1 RARRES2 MGP ADAMTSL2 PPIB C1QC MDH1 CDH13 NRCAM IMPG2 TAC3 HABP2 TFRC SEMA3B TKT FGFR1 CDSN CHI3L2 FN1 GAPDH PRELP FLG2 STC1 COL9A2 F11 SEZ6 SUPT6H LSAMP PCOLCE FETUB SERPINA4 ALB MYCBP2 DNASE2 REG1A AZGP1 DCN B3GALNT1 CDHR1 XAB2 LAMA5 SOD1 MST1 ORM1 PTPRG LAMP2 C4BPA PCSK1N VTN SPON1 RBP3 COL9A3 IGFBP6 LRG1 C8A CTSB SERPINA1 NRXN2 GNS GOLM1 CFHR2 C3 TBC1D12 CRYAB FGA CPN1 S100A9 EPS8 CHGB ICAM1 C4B NCAM1 WFIKKN2 NPHP3 NEGR1 PLXNB2 NBL1 MFAP2 A2M FSTL3 CADM1 CFH SAA1 SLPI ISLR SEMA3F EPDR1 CADM3 SCUBE1 PTPRS BASP1 VCAN FGG FSTL1 ITIH4 GSTP1 COL6A1 CRYGS BLMH C8G MAN1A1 COL2A1 PAPPA2 PROS1 MFAP4 PAK6 CASP14 DSP LYVE1 SPTB ITIH3 SEZ6L SSC5D COL6A3 KERA
Column: 41598_2024_76258_MOESM2_ESM.xlsx-Supplementray_table_S2-Unnamed_3

Paper: PMC11514265
